Paper: PMC5730372
Source: Rummagene, which extracts columns of genes from supplementary tables. Genes are given as human symbols even where the study used another organism, and not in the table's order.

Column: elife-29224-supp1.xlsx-A-Mito_enriched_RNAs-Gene_name
Caption: Note that three mitochondrial tRNA genes, MT-TH, MT-TL2, and MT-TG, were also enriched. See **Supplementary file 1A**  Mitochondrial APEX-RIP Data.(A) RNAs enriched by mito-APEX2-RIP. (B) Unfiltered mito-APEX-RIP RNA-Seq data. (C) Column definitions
Genes (13): MT-ATP6 MT-ATP8 MT-CO1 MT-CO2 MT-CO3 MT-CYB MT-ND1 MT-ND2 MT-ND3 MT-ND4 MT-ND4L MT-ND5 MT-ND6

Column: elife-29224-supp3.xlsx-A-APEX-RIP_ER_associated_RNAs-Gene_name
Caption: Using this improved protocol, we performed APEX-RIP on HRP-KDEL cells (Figure 3—figure supplement 1B–C, **Supplementary file 3B**)  KDEL-RIP Data (ER-proximal RNAs).(A) KDEL-RIP-enriched ER-proximal RNAs. (B) Unfiltered KDEL-RIP RNA-Seq data. (C) ER-associated RNAs enriched by Fractionation-Seq (Reid and Nicchitta, 2012). (D) ER-associated RNAs enriched by proximity-dependent ribosome profiling (Jan et al., 2014). (E) True positive list: RNAs encoding established ER-resident proteins. (F) Column definitions
Genes (2489): ABCA1 ABCA2 ABCA3 ABCA5 ABCA7 ABCB1 ABCB10 ABCB4 ABCB6 ABCB8 ABCB9 ABCC1 ABCC10 ABCC4 ABCC5 ABCC6 ABCC8 ABCD1 ABCD4 ABCG1 ABCG2 ABHD12 ABHD13 ABHD14A ABHD16A ABHD2 ABHD3 ABHD6 ABTB1 ACACA ACAN ACAP3 ACE ACE2 ACER2 ACER3 ACHE ACP2 ACP3 ACSL3 ACSL6 ACTR3C ACVR1 ACVR1B ACVR1C ACVR2A ACVR2B ACVRL1 ADAM10 ADAM11 ADAM15 ADAM17 ADAM19 ADAM21 ADAM22 ADAM23 ADAM9 ADAMTS1 ADAMTS10 ADAMTS15 ADAMTS17 ADAMTS2 ADAMTS20 ADAMTS3 ADAMTS6 ADAMTS7 ADAMTS9 ADAMTSL1 ADCK2 ADCY1 ADCY3 ADCY6 ADCY7 ADCY9 ADCYAP1R1 ADGRA2 ADGRA3 ADGRB2 ADGRB3 ADGRG2 ADGRG6 ADGRL1 ADGRL2 ADGRL3 ADGRV1 ADIPOR1 ADIPOR2 ADM ADORA1 ADORA2B ADPGK ADRA2C ADRB2 AGA AGPAT1 AGPAT2 AGPAT3 AGPAT4 AGPAT5 AGRN AGTR1 AGTRAP AHNAK2 AIG1 AJM1 AKAP1 ALCAM ALG1 ALG10 ALG10B ALG11 ALG12 ALG14 ALG2 ALG3 ALG5 ALG6 ALG8 ALG9 ALKAL1 ALPL AMBN AMFR AMIGO1 AMIGO2 ANGEL1 ANKH ANKLE1 ANKLE2 ANKRD23 ANKRD30BL ANKRD6 ANO10 ANO4 ANO5 ANO6 ANO8 ANTKMT ANTXR1 ANTXR2 APC APH1A APH1B APLN APLP1 APLP2 APMAP APOE APP AQP3 AQP4 ARFGEF1 ARHGDIG ARL10 ARL6IP1 ARL6IP5 ARL6IP6 ARL8B ARMH4 ARSA ARSB ARSJ ARSK ART5 ARV1 ARVCF ASAH1 ASIC1 ASPH ASPHD2 ASPM ASPNAT ATAD1 ATF6 ATF6B ATG9A ATL2 ATL3 ATP10D ATP11A ATP11B ATP11C ATP13A1 ATP13A2 ATP13A3 ATP1A1 ATP1A3 ATP1B1 ATP1B3 ATP2A2 ATP2A3 ATP2B1 ATP2B3 ATP2B4 ATP2C1 ATP6AP1 ATP6AP2 ATP6V0A1 ATP6V0A2 ATP6V0B ATP6V0C ATP6V0E1 ATP6V0E2 ATP7A ATP7B ATP8A1 ATP8A2 ATP8B2 ATP9A ATP9B ATPSCKMT ATRAID ATRN ATRNL1 AUP1 B2M B3GALNT2 B3GALT1 B3GALT6 B3GAT3 B3GLCT B3GNT2 B3GNT5 B4GALNT1 B4GALNT3 B4GALNT4 B4GALT1 B4GALT3 B4GALT4 B4GALT5 B4GALT6 B4GALT7 BACE1 BACE2 BAMBI BCAM BCAP29 BCAP31 BCHE BFAR BICDL1 BLCAP BLTP1 BLTP2 BMP1 BMP2 BMP3 BMP4 BMP7 BMP8B BMPER BMPR1A BMPR1B BMPR2 BOC BPNT2 BRI3BP BRINP3 BSCL2 BSG BTD BTN2A1 BTN2A2 BTN3A1 BTN3A2 BUD23 C11orf42 C19orf38 C1GALT1 C1GALT1C1 C1QL1 C1QL4 C1QTNF1 C1R C1RL C1orf159 C1orf56 C2CD2L C3orf52 C5orf15 C6orf120 C6orf89 CA12 CA14 CACFD1 CACHD1 CACNA1B CACNA1C CACNA1D CACNA1G CACNA1H CACNA2D1 CACNA2D2 CACNA2D3 CADM1 CADM4 CALCB CALCRL CALHM5 CALR CALU CANT1 CANX CAPN10 CAPS2 CASD1 CASK CASTOR1 CATSPERE CAVIN4 CBX8 CCBE1 CCDC107 CCDC126 CCDC127 CCDC134 CCDC180 CCDC198 CCDC3 CCDC47 CCDC78 CCDC80 CCKBR CCN1 CCN2 CCPG1 CD101 CD109 CD151 CD164 CD276 CD302 CD320 CD40 CD46 CD47 CD55 CD58 CD59 CD63 CD81 CD82 CD83 CD9 CD99L2 CDC50A CDH1 CDH12 CDH2 CDH23 CDH24 CDH3 CDH4 CDHR1 CDIPT CDKN1C CDKN2D CDON CDRT4 CDS1 CDS2 CELSR1 CELSR2 CELSR3 CEMIP2 CEP350 CEPT1 CERCAM CERKL CERS1 CERS2 CERS4 CERS5 CERS6 CES3 CFI CGRRF1 CHGA CHID1 CHML CHODL CHPF CHPF2 CHPT1 CHRD CHRDL1 CHRFAM7A CHRNA3 CHRNA5 CHRNA7 CHST10 CHST11 CHST12 CHST14 CHST15 CHST2 CHST3 CHST4 CHST6 CHST7 CHST8 CHST9 CHSY1 CHSY3 CILP2 CISD2 CKAP4 CLCC1 CLCN2 CLCN3 CLCN5 CLCN6 CLCN7 CLDN1 CLDN12 CLDND1 CLGN CLIC1 CLMP CLN3 CLN5 CLN6 CLN8 CLPTM1 CLPTM1L CLSTN1 CLSTN2 CLSTN3 CLU CMKLR2 CMTM4 CMTM6 CMTM8 CNIH1 CNIH4 CNNM1 CNNM2 CNNM3 CNNM4 CNPY2 CNPY3 CNPY4 CNTFR CNTN1 CNTNAP3 CNTNAP3B COCH COL11A2 COL12A1 COL13A1 COL14A1 COL18A1 COL19A1 COL21A1 COL23A1 COL24A1 COL25A1 COL26A1 COL2A1 COL3A1 COL4A1 COL4A2 COL4A4 COL4A5 COL4A6 COL5A1 COL5A2 COL6A1 COL6A2 COL7A1 COL8A1 COLEC12 COLGALT1 COLGALT2 COMT COMTD1 COQ2 CPD CPE CPLANE1 CPLANE2 CPM CPQ CPT1A CPVL CR1L CR2 CREB3 CREG1 CRELD1 CRELD2 CRIM1 CRISPLD1 CRISPLD2 CRTAC1 CRTAP CRYBG3 CSF1 CSGALNACT1 CSGALNACT2 CSPG4 CSPG5 CST3 CTBS CTNS CTSA CTSB CTSC CTSD CTSF CTSH CTSL CTSO CTSV CTSZ CUTA CXADR CXCL12 CXCL16 CXCR4 CYB561 CYB561A3 CYB561D1 CYB561D2 CYB5D2 CYB5R1 CYBA CYBC1 CYBRD1 CYLD CYP20A1 CYP26A1 CYP2J2 CYP2S1 CYP2U1 CYP39A1 CYP51A1 DAD1 DAG1 DAGLB DCAF5 DCBLD1 DCBLD2 DCHS1 DCHS2 DCP2 DDOST DDR1 DDR2 DDRGK1 DEGS1 DERL1 DERL2 DERL3 DGAT1 DGAT2 DGCR2 DGKE DHCR24 DHCR7 DHFR2 DHODH DHRS13 DHRS3 DHRS7 DHRS7B DICER1 DIPK1A DIPK1B DIPK2A DISP1 DISP2 DKK1 DKK2 DKK3 DLL1 DLL4 DNAJB11 DNAJB12 DNAJB9 DNAJC1 DNAJC10 DNAJC14 DNAJC16 DNAJC18 DNAJC22 DNAJC25 DNAJC3 DNASE2 DOCK11 DOLK DOLPP1 DPAGT1 DPEP1 DPP4 DPY19L1 DPY19L3 DPY19L4 DRAM1 DRAM2 DSC2 DSC3 DSE DSG2 DST EBAG9 EBP EBPL ECE1 ECEL1 EDA EDEM1 EDEM2 EDEM3 EDIL3 EDNRA EDNRB EEF2KMT EFEMP1 EFNA1 EFNA3 EFNA4 EFNA5 EFNB1 EFNB2 EFNB3 EGF EGFL7 EGFLAM EGFR EIF2AK3 ELAPOR2 ELMOD1 ELMOD2 ELOVL1 ELOVL2 ELOVL4 ELOVL5 ELOVL6 ELOVL7 EMB EMC1 EMC10 EMC3 EMC4 EMC7 EMID1 EMILIN2 EMILIN3 EML6 EMP1 EMP2 EMP3 ENDOD1 ENPP1 ENPP2 ENPP4 ENPP5 ENTPD4 ENTPD6 ENTPD7 ENTREP1 EOGT EPCAM EPHA10 EPHA2 EPHA3 EPHA4 EPHA5 EPHA6 EPHA7 EPHA8 EPHB1 EPHB2 EPHB4 EPHB6 EPHX1 EPHX4 EPOR ERAP1 ERAP2 ERBB2 ERBB3 ERFE ERG28 ERGIC1 ERGIC2 ERGIC3 ERLEC1 ERLIN1 ERLIN2 ERMP1 ERN1 ERO1A ERO1B ERP29 ERP44 ESYT1 ESYT2 EVA1A EVA1B EXD2 EXT1 EXT2 EXTL2 EXTL3 F11R F2R F2RL1 F3 FAABTP FAAH FADS1 FADS2 FADS3 FAF2 FAM171A1 FAM171A2 FAM171B FAM174A FAM174C FAM20B FAM20C FAM234A FAM234B FAM3A FAM3C FAM47E-STBD1 FAM8A1 FANCM FAS FAT1 FAT3 FAT4 FBLN1 FBLN2 FBLN5 FBN1 FBN2 FBXL2 FBXL4 FBXL6 FCGRT FGFBP3 FGFR1 FGFR2 FGFR3 FGFR4 FGFRL1 FIBIN FICD FITM2 FJX1 FKBP10 FKBP14 FKBP2 FKBP7 FKBP9 FKRP FKTN FLRT3 FLT1 FLT3 FLT4 FLVCR1 FLVCR2 FN1 FNDC1 FOS FOXD3 FOXH1 FOXRED2 FRAS1 FREM2 FRRS1 FRRS1L FST FSTL1 FSTL4 FUCA1 FUCA2 FURIN FUT8 FXYD5 FZD1 FZD10 FZD2 FZD3 FZD4 FZD5 FZD6 FZD7 FZD8 FZD9 G0S2 G6PC3 GAA GABBR2 GABRB3 GABRD GAL GAL3ST1 GALC GALM GALNS GALNT1 GALNT11 GALNT12 GALNT13 GALNT14 GALNT16 GALNT18 GALNT2 GALNT3 GALNT4 GALNT6 GALNT7 GANAB GAS1 GAS6 GASK1A GBA1 GCNT1 GDE1 GDF1 GDF11 GDF15 GDF6 GDF7 GDPD1 GDPD3 GET1 GFRA1 GGCX GGH GGT7 GHDC GHR GINM1 GJA1 GJA3 GJB2 GJC1 GJC2 GLA GLB1 GLB1L GLB1L2 GLCE GLG1 GLMP GLRB GLT8D1 GLT8D2 GM2A GNPTAB GNPTG GNRH2 GNS GOLGA4 GOLIM4 GOLM1 GOLM2 GOLT1B GPAA1 GPAM GPAT4 GPC1 GPC2 GPC3 GPC4 GPC5 GPC6 GPHRA GPHRB GPLD1 GPM6A GPM6B GPR107 GPR108 GPR137 GPR137B GPR137C GPR155 GPR157 GPR161 GPR180 GPR27 GPR37 GPR50 GPRC5A GPRC5B GPRC5C GPX3 GPX8 GRAMD4 GRID1 GRID2 GRIN2D GRINA GRM8 GRN GSN GSTK1 GTF3C1 GUSB GXYLT1 H2AC4 H6PD HACD1 HACD2 HACD3 HACL2 HAGHL HAPLN3 HAS2 HBEGF HCN2 HCN3 HEG1 HELZ2 HERPUD1 HEXA HEXB HFE HGH1 HGSNAT HHAT HHIP HLA-A HLA-B HLA-C HLA-DMA HLA-DMB HLA-DOA HLA-DPA1 HLA-DPB1 HLA-DQB1 HLA-DRB1 HLA-DRB5 HLA-E HLA-F HLA-G HM13 HMCN1 HMGCR HPSE HPX HS2ST1 HS3ST3A1 HS3ST3B1 HS6ST1 HS6ST2 HS6ST3 HSD17B11 HSD17B12 HSD17B6 HSD17B7 HSDL1 HSP90B1 HSPA13 HSPA5 HSPG2 HTATIP2 HTR6 HTRA1 HTRA3 HVCN1 HYAL2 HYCC1 HYOU1 IBTK ICAM4 ICAM5 ICE1 ICMT ICOSLG IER3 IFI27L1 IFI30 IFI6 IFNAR1 IFNAR2 IFNGR1 IFNLR1 IGDCC3 IGDCC4 IGF1R IGF2R IGFBP2 IGFBP4 IGFBP5 IGFBP6 IGFBP7 IGFBPL1 IGSF10 IGSF11 IGSF3 IGSF8 IGSF9 IKBIP IL10RB IL11RA IL13RA1 IL17RA IL17RB IL17RC IL17RD IL18R1 IL1RAP IL27RA IL4R IL6R IL6ST ILDR2 INHBB INHBE INSIG1 INSIG2 INSR IRF1 ISM2 ITFG1 ITGA1 ITGA2 ITGA2B ITGA3 ITGA4 ITGA5 ITGA6 ITGA7 ITGA8 ITGA9 ITGAV ITGB1 ITGB5 ITIH5 ITM2B ITM2C ITPKA ITPR1 ITPR2 ITPR3 ITPRIP ITPRIPL1 ITPRIPL2 JAG1 JAG2 JAGN1 JAM3 JDP2 JKAMP JMJD8 KAZALD1 KCNB2 KCNG1 KCNH2 KCNJ11 KCNJ12 KCNJ2 KCNJ4 KCNJ8 KCNK1 KCNK5 KCNQ2 KCNQ5 KCNT2 KDELR1 KDELR2 KDSR KIAA0319 KIAA0319L KIAA1549 KIAA1549L KIAA2013 KIDINS220 KIF26A KIFC2 KIRREL1 KIT KITLG KLRG2 KREMEN1 KREMEN2 KRTCAP2 KTN1 L1CAM LAMA1 LAMA2 LAMA3 LAMA4 LAMA5 LAMB1 LAMB2 LAMC1 LAMC3 LAMP1 LAMP2 LAMP3 LAPTM4A LAPTM4B LARGE1 LARGE2 LAYN LBR LCLAT1 LDAF1 LDLR LDLRAD3 LEMD2 LEMD3 LEPR LEPROT LEPROTL1 LFNG LGALS3BP LGI2 LGMN LGR4 LGR5 LHFPL2 LHFPL6 LIFR LINGO1 LIPA LMAN1 LMAN2 LMAN2L LMBR1 LMBR1L LMBRD1 LMBRD2 LMF1 LMF2 LMLN LMTK2 LNPEP LNPK LOX LOXL1 LOXL2 LOXL4 LPAR1 LPAR3 LPCAT1 LPCAT2 LPCAT3 LPCAT4 LPGAT1 LPL LRFN1 LRFN3 LRFN4 LRFN5 LRIG1 LRIG2 LRIG3 LRP1 LRP10 LRP11 LRP12 LRP1B LRP2 LRP2BP LRP3 LRP4 LRP5 LRP6 LRP8 LRPAP1 LRRC17 LRRC24 LRRC3 LRRC45 LRRC4B LRRC8A LRRC8C LRRC8D LRRC8E LRRN2 LSAMP LSR LTBP1 LTBP2 LTBP3 LTBP4 LTK LUM LY6E LYPD1 LYPD6B M6PR MACF1 MACO1 MAFK MAGEH1 MAGT1 MAMDC4 MAN1A1 MAN1A2 MAN1B1 MAN1C1 MAN2A1 MAN2A2 MAN2B1 MAN2B2 MANBA MANBAL MANEA MANEAL MANF MANSC1 MAP4K2 MAPK15 MARCHF6 MARVELD2 MARVELD3 MATN2 MATN3 MBNL3 MBOAT1 MBOAT2 MBOAT7 MBTPS1 MBTPS2 MCAM MCFD2 MCOLN1 MCOLN2 MCOLN3 MDGA1 MDGA2 MDK MEGF10 MEGF11 MEGF6 MEGF8 MEGF9 MELTF MEN1 MERTK MESD MET METRN METRNL METTL25B MFAP2 MFAP3 MFGE8 MFSD1 MFSD11 MFSD12 MFSD2A MFSD6 MFSD8 MGAT1 MGAT3 MGAT4A MGAT4B MGAT5 MGAT5B MGST1 MGST2 MIA2 MIA3 MIB2 MICA MIEF2 MIGA1 MIGA2 MINDY2 MINPP1 MISO1 MLC1 MLEC MME MMGT1 MMP11 MMP15 MMP16 MMP17 MMP2 MOGS MOXD1 MPDU1 MPPE1 MPZL1 MPZL3 MR1 MRAP2 MRC2 MROH6 MRPL32 MRPS22 MSMO1 MSRB3 MTARC1 MTDH MUL1 MXRA7 MYADM MYDGF MYO18A MYORG NAAA NAGA NAGLU NAGPA NAT14 NAXE NBL1 NBPF10 NCAM1 NCAM2 NCAN NCEH1 NCLN NCR3LG1 NCSTN NDC1 NDFIP1 NDFIP2 NDNF NDST1 NDST2 NDUFA9 NECTIN1 NECTIN2 NECTIN3 NELL1 NELL2 NEMP1 NEMP2 NENF NEO1 NETO2 NEU1 NEURL4 NFASC NFE2L1 NFE2L3 NHLRC3 NID1 NID2 NIN NIPA1 NIPA2 NIPAL1 NIPAL3 NLGN1 NLRC5 NME3 NME7 NMU NOG NOL4 NOMO1 NOMO2 NOMO3 NOP56 NOSTRIN NOTCH1 NOTCH2 NOTCH3 NOXA1 NPC1 NPC2 NPDC1 NPEPL1 NPNT NPPC NPTN NPTX1 NPTX2 NPTXR NPY1R NPY5R NRCAM NRM NRN1 NRP1 NRP2 NRSN2 NRXN2 NRXN3 NSMCE3 NT5C3A NTN1 NTN3 NTN4 NTRK2 NUCB1 NUCB2 NUDT4B NUDT9 NUP210 NUS1 NXPE3 NXPH3 NXPH4 OAF OCA2 OCIAD1 OCLN ODR4 OGFOD3 OLFM1 OLFM2 OLFML2A OLFML2B OPN1SW OPN3 OPRD1 ORAI1 ORAI2 ORMDL1 ORMDL2 ORMDL3 OS9 OSCP1 OSTC OSTM1 OSTN OTOG OTULINL OTX2 P2RX4 P2RY1 P3H1 P3H2 P3H3 P3H4 P4HA1 P4HA2 P4HB PACC1 PAG1 PAK3 PAM PAMR1 PANX1 PAQR3 PAQR4 PAQR7 PAQR8 PARM1 PARVG PBXIP1 PCDH1 PCDH10 PCDH17 PCDH18 PCDH19 PCDH20 PCDH7 PCDH9 PCDHB2 PCDHGA11 PCDHGC3 PCDHGC4 PCMT1 PCNX1 PCNX3 PCNX4 PCOLCE2 PCSK1N PCSK5 PCSK6 PCSK7 PCYOX1 PCYOX1L PDE3B PDF PDGFA PDGFC PDGFRA PDGFRL PDIA2 PDIA3 PDIA4 PDIA5 PDIA6 PDPN PDZD8 PEAK3 PEDS1 PEMT PERP PEX10 PEX11A PEX14 PGAP1 PGAP3 PGAP4 PGAP6 PGRMC1 PGRMC2 PHTF1 PHTF2 PIEZO1 PIGB PIGF PIGG PIGH PIGK PIGL PIGM PIGN PIGO PIGQ PIGS PIGT PIGU PIGV PIGW PIGX PIGZ PIK3IP1 PISD PKD1 PKD2 PKDCC PLA2G12A PLA2G15 PLA2G7 PLAC1 PLAT PLAUR PLBD2 PLCH2 PLD3 PLD6 PLEKHA3 PLEKHA8 PLEKHJ1 PLLP PLOD1 PLOD2 PLOD3 PLPP1 PLPP3 PLPP4 PLPP6 PLPPR3 PLPPR4 PLTP PLXDC2 PLXNA1 PLXNA2 PLXNA3 PLXNA4 PLXNB1 PLXNB2 PLXNC1 PLXND1 PM20D1 PMEL PMEPA1 PMP22 PNPLA6 PODXL PODXL2 POFUT1 POFUT2 POFUT3 POFUT4 POGLUT1 POGLUT2 POGLUT3 POMC POMGNT1 POMGNT2 POMK POMT1 POMT2 PON2 POPDC1 POR PORCN PPIB PPIC PPIP5K2 PPM1L PPP1R26 PPT1 PPT2 PRADC1 PRCP PRDX4 PRKCSH PRNP PROC PROCR PROK2 PROS1 PRRG1 PRRG4 PRRT3 PRRT4 PRSS12 PRSS23 PRSS35 PRTG PRXL2A PSAP PSEN1 PSEN2 PSENEN PTCH1 PTDSS1 PTDSS2 PTGER4 PTGES PTGFRN PTGS2 PTK7 PTPMT1 PTPRA PTPRB PTPRD PTPRF PTPRG PTPRJ PTPRK PTPRM PTPRO PTPRS PTPRU PTPRZ1 PTTG1IP PTX3 PVR PWWP2B PXDN PZP QPCT QPCTL QRFPR QSOX1 QSOX2 RAB43 RAB5IF RABAC1 RABEP1 RAMP1 RB1CC1 RCE1 RCN1 RCN2 RDH11 RDH14 RECK REEP1 REEP3 REEP4 REEP5 REEP6 RELL1 RELT RER1 RET RETREG1 RETREG2 RETREG3 RETSAT RFNG RFT1 RGMA RGMB RHBDD1 RHBDD2 RHBDD3 RHBDF1 RHBDF2 RHBDL1 RHCE RMDN2 RMDN3 RNASET2 RNF103 RNF121 RNF122 RNF128 RNF13 RNF130 RNF139 RNF145 RNF149 RNF150 RNF167 RNF170 RNF215 RNF26 RNFT1 RNFT2 ROBO1 ROBO2 ROR1 ROR2 RPH3AL RPN1 RPN2 RRBP1 RTN1 RTN2 RTN3 RTN4 RTN4R RTN4RL1 RUNDC3A RUSF1 RXYLT1 RYK S1PR1 S1PR2 S1PR3 S1PR5 SACS SAMD8 SAR1A SAR1B SARAF SC5D SCAMP1 SCAMP2 SCAMP3 SCAMP4 SCAP SCARA3 SCARB1 SCARB2 SCARF2 SCD SCD5 SCG3 SCN2A SCN3B SCN4B SCN5A SCN8A SCN9A SCPEP1 SCUBE1 SCUBE3 SDC1 SDC2 SDC3 SDC4 SDF2 SDF2L1 SDF4 SDK1 SDK2 SEC11A SEC11C SEC22A SEC22C SEC61A1 SEC61A2 SEC62 SEC63 SECTM1 SEL1L SEL1L3 SELENOF SELENOI SELENOK SELENON SELENOP SELENOS SELENOT SEMA3A SEMA3C SEMA3D SEMA3E SEMA3F SEMA3G SEMA4B SEMA4C SEMA4D SEMA4F SEMA5B SEMA6A SEMA6B SEMA6D SEMA7A SERINC1 SERINC3 SERINC5 SERPINE2 SERPINF1 SERPINH1 SERPINI1 SEZ6L2 SFRP1 SFT2D1 SFT2D2 SFT2D3 SFXN4 SGCB SGCE SGMS1 SGMS2 SGPL1 SGPP1 SGSH SGSM3 SHISA2 SHISA5 SIAE SIDT2 SIGMAR1 SIL1 SIRPA SLC10A3 SLC10A4 SLC10A7 SLC11A2 SLC12A2 SLC12A4 SLC12A6 SLC12A7 SLC12A8 SLC12A9 SLC13A3 SLC13A4 SLC15A4 SLC16A1 SLC16A10 SLC16A13 SLC16A14 SLC16A2 SLC16A6 SLC16A7 SLC16A9 SLC17A5 SLC18A2 SLC18B1 SLC19A1 SLC19A2 SLC19A3 SLC1A1 SLC1A3 SLC1A4 SLC1A5 SLC20A1 SLC20A2 SLC22A17 SLC22A23 SLC22A31 SLC22A5 SLC23A2 SLC24A2 SLC24A4 SLC25A14 SLC26A11 SLC26A2 SLC26A4 SLC26A6 SLC27A1 SLC27A2 SLC27A3 SLC27A4 SLC29A1 SLC29A2 SLC29A3 SLC29A4 SLC2A1 SLC2A10 SLC2A12 SLC2A13 SLC2A3 SLC2A4 SLC2A6 SLC2A8 SLC30A1 SLC30A10 SLC30A3 SLC30A4 SLC30A5 SLC30A6 SLC30A7 SLC31A1 SLC33A1 SLC33A2 SLC35A1 SLC35A2 SLC35A3 SLC35A5 SLC35B1 SLC35B2 SLC35B3 SLC35B4 SLC35C1 SLC35D1 SLC35D3 SLC35E1 SLC35E3 SLC35E4 SLC35F1 SLC35F2 SLC35F5 SLC35F6 SLC35G1 SLC35G2 SLC35H1 SLC36A1 SLC36A4 SLC37A1 SLC37A2 SLC37A3 SLC37A4 SLC38A1 SLC38A10 SLC38A12 SLC38A2 SLC38A3 SLC38A6 SLC38A7 SLC38A9 SLC39A1 SLC39A10 SLC39A11 SLC39A13 SLC39A14 SLC39A3 SLC39A6 SLC39A7 SLC39A8 SLC39A9 SLC3A2 SLC40A1 SLC41A1 SLC41A2 SLC41A3 SLC43A1 SLC43A2 SLC44A1 SLC44A2 SLC44A3 SLC44A5 SLC45A3 SLC45A4 SLC46A1 SLC46A3 SLC47A1 SLC49A4 SLC4A11 SLC4A2 SLC4A3 SLC4A4 SLC4A7 SLC4A8 SLC50A1 SLC52A2 SLC5A3 SLC5A6 SLC60A2 SLC61A1 SLC66A1 SLC66A2 SLC66A3 SLC67A1 SLC67A2 SLC68A1 SLC6A11 SLC6A15 SLC6A17 SLC6A6 SLC6A8 SLC6A9 SLC71A1 SLC71A2 SLC75A1 SLC7A1 SLC7A11 SLC7A2 SLC7A3 SLC7A5 SLC7A6 SLC7A6OS SLC7A8 SLC8A1 SLC8A3 SLC8B1 SLC9A1 SLC9A2 SLC9A3 SLC9A6 SLC9A7 SLC9A8 SLC9A9 SLC9B2 SLC9D1 SLCO4A1 SLCO4C1 SLCO5A1 SLIT1 SLIT2 SLIT3 SLITRK3 SLITRK5 SMIM12 SMIM13 SMIM7 SMO SMOC1 SMPD1 SMPD2 SMPDL3A SMPDL3B SNAPC1 SNX13 SNX14 SNX19 SNX25 SOAT1 SORCS1 SORCS2 SORL1 SORT1 SOSTDC1 SPACA6 SPAG4 SPARC SPAST SPCS1 SPCS2 SPCS3 SPHK1 SPINT2 SPNS1 SPOCK1 SPOCK3 SPON1 SPPL2A SPPL2B SPPL3 SPRN SPTLC1 SPTLC2 SQLE SRD5A3 SREBF1 SREBF2 SRPRA SRPRB SRPX SSR1 SSR2 SSR3 SSR4 ST3GAL1 ST3GAL4 ST3GAL5 ST3GAL6 ST6GAL1 ST6GALNAC3 ST6GALNAC4 ST6GALNAC5 ST7 ST7L ST8SIA4 STARD3 STARD3NL STC2 STEAP1 STEAP1B STEAP2 STEAP3 STIM1 STIM2 STIMATE STING1 STK11IP STOM STOML1 STS STT3A STT3B STYK1 SUCO SULF1 SULF2 SUMF1 SUMF2 SUN1 SUN2 SURF4 SUSD1 SUSD4 SUSD5 SUSD6 SUV39H1 SV2A SVEP1 SYNGR1 SYNGR2 SYNGR3 SYP SYPL1 SYPL2 SYS1 SYT1 SYT11 SYT14 SYT16 SYT2 SYT3 SYT7 SYVN1 TAP1 TAP2 TAPBP TAPT1 TBC1D30 TBC1D31 TBL2 TCAP TCIRG1 TCTN1 TCTN2 TCTN3 TECR TELO2 TENM3 TENM4 TEX15 TEX2 TEX261 TEX264 TFPI TFPI2 TFRC TGFB2 TGFBR1 TGFBR2 TGFBR3 TGM1 TGOLN2 THBS1 THEM6 THSD1 THSD4 THSD7A TIMM21 TIMP1 TIMP2 TIMP3 TLCD1 TLCD2 TLCD3A TLCD4 TLCD5 TLL1 TLL2 TLR5 TM2D1 TM2D2 TM2D3 TM6SF2 TM7SF2 TM7SF3 TM9SF1 TM9SF2 TM9SF3 TM9SF4 TMBIM1 TMBIM4 TMBIM6 TMC6 TMC7 TMCO1 TMED1 TMED10 TMED2 TMED3 TMED4 TMED5 TMED7 TMED7-TICAM2 TMED9 TMEFF1 TMEM101 TMEM106B TMEM109 TMEM115 TMEM117 TMEM120A TMEM120B TMEM121 TMEM121B TMEM123 TMEM127 TMEM129 TMEM131 TMEM131L TMEM132A TMEM132E TMEM135 TMEM144 TMEM145 TMEM147 TMEM14A TMEM14C TMEM150C TMEM158 TMEM160 TMEM161A TMEM161B TMEM163 TMEM164 TMEM165 TMEM168 TMEM17 TMEM170A TMEM170B TMEM171 TMEM175 TMEM178B TMEM179 TMEM179B TMEM18 TMEM181 TMEM184A TMEM184B TMEM184C TMEM185A TMEM185B TMEM187 TMEM192 TMEM198 TMEM201 TMEM203 TMEM205 TMEM208 TMEM209 TMEM214 TMEM221 TMEM222 TMEM223 TMEM231 TMEM234 TMEM237 TMEM242 TMEM245 TMEM248 TMEM25 TMEM254 TMEM255A TMEM259 TMEM260 TMEM268 TMEM33 TMEM35B TMEM37 TMEM38A TMEM38B TMEM39A TMEM39B TMEM41A TMEM41B TMEM43 TMEM44 TMEM45A TMEM47 TMEM50A TMEM50B TMEM51 TMEM53 TMEM54 TMEM59 TMEM59L TMEM60 TMEM62 TMEM63A TMEM63B TMEM63C TMEM64 TMEM67 TMEM68 TMEM74 TMEM80 TMEM86A TMEM87A TMEM87B TMEM8B TMEM9 TMEM94 TMEM97 TMEM98 TMEM9B TMPPE TMT1A TMT1B TMTC1 TMTC2 TMTC3 TMTC4 TMUB1 TMUB2 TMX1 TMX2 TMX3 TMX4 TNC TNFRSF10B TNFRSF10D TNFRSF11A TNFRSF12A TNFRSF19 TNFRSF1A TNFRSF21 TNFRSF25 TNFSF13 TNFSF9 TOMM20 TOR1A TOR1AIP1 TOR1AIP2 TOR1B TOR2A TOR3A TP53I13 TPBG TPCN1 TPCN2 TPP1 TPRA1 TPST1 TPST2 TRAF3IP3 TRAM1 TRAM1L1 TRAM2 TRHDE TRIM56 TRIP11 TRPC1 TRPC3 TRPM4 TRPM6 TRPM7 TRPV2 TRPV4 TSKU TSPAN10 TSPAN11 TSPAN12 TSPAN13 TSPAN14 TSPAN15 TSPAN17 TSPAN18 TSPAN19 TSPAN2 TSPAN3 TSPAN31 TSPAN33 TSPAN4 TSPAN5 TSPAN6 TSPAN7 TSPAN9 TTC13 TTC17 TTC3 TTC39B TTYH2 TTYH3 TUFM TUSC3 TVP23B TVP23C TVP23C-CDRT4 TWSG1 TXNDC11 TXNDC12 TXNDC15 TXNDC16 TXNDC5 TYRO3 TYW1 TYW1B UBA7 UBAC2 UBE4A UBIAD1 UBXN8 UFL1 UFSP1 UGCG UGGT1 UGGT2 UGT3A2 UGT8 ULBP1 ULBP2 ULBP3 UNC50 UNC5A UNC5B UNC5C UNC93B1 UQCC3 UQCC4 USP30 UST UTP14C UTS2R UXS1 VANGL1 VANGL2 VASN VCAN VEGFA VEGFC VEZT VIPR1 VKORC1 VKORC1L1 VLDLR VMP1 VOPP1 VPS54 VSIG10 VSTM2L VSTM4 VWA1 VWDE WBP1 WBP1L WDFY3 WDR54 WFIKKN1 WFS1 WLS WNT10B WNT11 WNT3A WNT5A WNT5B WNT9A WSCD1 XBP1 XK XKR8 XPR1 XXYLT1 XYLT1 XYLT2 YIF1A YIF1B YIPF1 YIPF2 YIPF3 YIPF4 YIPF5 YIPF6 YY2 ZBBX ZBTB42 ZBTB7C ZCCHC3 ZDHHC12 ZDHHC13 ZDHHC14 ZDHHC16 ZDHHC17 ZDHHC18 ZDHHC2 ZDHHC20 ZDHHC21 ZDHHC22 ZDHHC23 ZDHHC24 ZDHHC4 ZDHHC5 ZDHHC6 ZDHHC7 ZDHHC9 ZFYVE27 ZGPAT ZMPSTE24 ZNF106 ZNF316 ZNF324B ZNF497 ZNRF3

Column: elife-29224-supp3.xlsx-D-Proximity_RIboSeq_ER_Data-Gene_name
Genes (1256): ABCB1 ABCB10 ABCC1 ABCC4 ABCD4 ABHD12 ABHD14A ABHD2 ABHD3 ABHD6 ACER3 ACP2 ACSL3 ACVR1B ACVR2B ADAM10 ADAM15 ADAM17 ADAM9 ADAMTS1 ADCK2 ADGRL2 ADIPOR2 ADM ADORA2B ADPGK AGA AGPAT2 AGPAT3 AGPAT4 AGPAT5 AGRN AGTRAP AIG1 AKAP1 ALCAM ALG1 ALG10 ALG11 ALG12 ALG14 ALG2 ALG3 ALG5 ALG6 ALG8 ALG9 AMFR ANAPC15 ANGEL1 ANKH ANKLE2 ANTKMT ANTXR1 ANTXR2 APH1A APLP2 APMAP APOC1 APP ARB2A ARHGDIG ARL10 ARL6IP1 ARL6IP6 ARMC10 ARSA ARSB ARSK ASAH1 ASPH ASPNAT ATAD1 ATG9A ATP13A1 ATP1A1 ATP1B1 ATP1B3 ATP2A2 ATP2B1 ATP2B4 ATP2C1 ATP6AP1 ATP6AP2 ATP6V0A2 ATP6V0B ATP6V0C ATP6V0E1 ATP6V0E2 ATRAID ATRN AUP1 B2M B3GALNT2 B3GALT6 B3GAT3 B3GLCT B3GNT2 B4GALT1 B4GALT3 B4GALT4 B4GALT5 B4GALT7 BACE2 BAMBI BCAP31 BCAS4 BCHE BFAR BLCAP BMP7 BMPR1A BPNT2 BRI3BP BSCL2 BSG BTBD6 BTD BTN2A1 C11orf24 C11orf96 C19orf12 C1GALT1 C1orf159 C2orf69 C3orf52 C5orf15 C6orf120 C6orf89 CACHD1 CADM1 CADM4 CALCB CALR CALU CANT1 CANX CCDC107 CCDC126 CCDC127 CCDC134 CCDC47 CCN1 CCN2 CD151 CD164 CD276 CD320 CD40 CD46 CD47 CD55 CD58 CD59 CD63 CD81 CD83 CD9 CD99L2 CDC50A CDH2 CDIPT CDS1 CDS2 CEBPD CERCAM CERS1 CERS2 CERS4 CERS5 CERS6 CGRRF1 CHID1 CHPF CHPT1 CHRNA5 CHST10 CHST11 CHST12 CHST14 CKAP4 CLCC1 CLCN3 CLCN5 CLCN7 CLDN12 CLDND1 CLGN CLN3 CLN5 CLN6 CLPTM1 CLPTM1L CLSTN1 CLSTN3 CLU CMTM3 CMTM4 CMTM7 CMTM8 CNIH1 CNIH4 CNNM3 CNNM4 CNPY2 CNPY3 CNPY4 COCH COL18A1 COL4A1 COL4A2 COL4A5 COL6A1 COL6A2 COLGALT1 COMT COMTD1 COX18 CPD CPE CPVL CREG1 CRELD1 CRELD2 CRIM1 CRISPLD1 CRTAP CSPG5 CST3 CTBS CTDNEP1 CTNS CTSA CTSB CTSC CTSD CTSF CTSH CTSL CTSV CTSZ CXADR CXCL8 CXCR4 CYB561A3 CYB561D2 CYB5D2 CYB5R1 CYB5R3 CYBA CYP20A1 CYP51A1 DAG1 DAGLB DCBLD1 DCBLD2 DDOST DDR2 DDRGK1 DEDD2 DEGS1 DERL1 DERL3 DGAT1 DGCR2 DGKE DHCR24 DHCR7 DHODH DHRS13 DHRS3 DHRS7 DHRS7B DIPK1A DIPK1B DIPK2A DNAJB11 DNAJB9 DNAJC1 DNAJC10 DNAJC16 DNAJC25 DNAJC3 DNAJC4 DNASE2 DOLK DOLPP1 DPAGT1 DPM3 DPY19L1 DPY19L3 DPY19L4 DRAM1 DRAM2 DSC2 DSC3 DSG2 EBP EBPL ECE1 EDEM1 EDEM2 EDEM3 EDIL3 EEF2K EFNA3 EFNA5 EFNB1 EGFL7 ELMOD2 ELOVL1 ELOVL2 ELOVL4 ELOVL5 ELOVL6 ELOVL7 EMB EMC1 EMC10 EMC3 EMC7 EMP2 EMP3 ENDOD1 ENPP1 ENPP4 ENTPD6 ENTREP3 EPHA2 EPHA4 EPHA7 EPHB2 EPHB4 EPHX1 EPHX4 ERG28 ERGIC1 ERGIC2 ERGIC3 ERLEC1 ERLIN1 ERLIN2 ERO1A ERO1B ERP29 ERP44 ESYT1 ESYT2 EXD2 EXT2 EXTL2 F11R F2R F2RL1 FAABTP FADS1 FADS2 FADS3 FAM171A1 FAM174A FAM174C FAM20B FAM234A FAM234B FAM3A FAM3C FBLN1 FBN2 FBXL14 FCGRT FGFBP3 FGFR1 FGFRL1 FITM2 FJX1 FKBP10 FKBP14 FKBP2 FKBP7 FKBP9 FLT4 FLVCR1 FNDC10 FOXD3 FOXRED2 FRRS1 FSTL1 FUCA1 FUCA2 FURIN FXYD5 FXYD6 FZD2 FZD7 G0S2 G6PC3 GAA GAL GALNS GALNT1 GALNT2 GALNT7 GANAB GAS1 GBA1 GDE1 GDF11 GDPD1 GET1 GGCX GGH GGT7 GHDC GINM1 GJA1 GJC1 GLA GLB1 GLB1L2 GLG1 GLMP GLT8D1 GM2A GNPTG GNS GOLIM4 GOLM1 GOLM2 GP1BB GPAA1 GPAT4 GPC1 GPC3 GPC4 GPC6 GPM6B GPR107 GPR108 GPR180 GPR27 GPR3 GPR50 GPRC5B GPRC5C GPX3 GRAMD4 GRINA GRN GSN GUSB GXYLT1 HACD1 HACD2 HACL2 HBEGF HEXA HEXB HGSNAT HLA-C HLA-DQB1 HM13 HMGCR HRK HS2ST1 HS6ST1 HS6ST2 HSD17B12 HSP90B1 HSPA13 HSPA5 HTATIP2 HTRA1 HYAL2 HYOU1 ICMT IFI27L1 IFI30 IFNAR1 IFNAR2 IFNGR1 IFNGR2 IGF1R IGF2R IGFBP2 IGFBPL1 IGSF8 IL13RA1 IL17RA IL6ST INAFM1 INSIG1 INSIG2 ISL2 ITFG1 ITGA5 ITGAV ITGB1 ITM2B ITM2C ITPRIP JAG2 JAGN1 JAM3 JKAMP JMJD8 JTB KCNK1 KDELR1 KDELR2 KDSR KIAA0319L KIAA2013 KIRREL1 KRTAP19-1 KRTCAP2 KTN1 LAMB1 LAMB2 LAMC1 LAMP1 LAMP2 LAPTM4A LAPTM4B LCLAT1 LDLR LDLRAD3 LDOC1 LEMD2 LEPROT LEPROTL1 LGMN LHFPL2 LHFPL6 LIPA LMAN1 LMAN2 LMAN2L LMBR1 LMBRD1 LMF1 LMF2 LNPEP LNPK LOX LPCAT1 LPCAT2 LPCAT3 LPCAT4 LPGAT1 LRIG1 LRP1 LRP10 LRP11 LRPAP1 LRRC8A LSR LTAP1 LTBP1 LTBP4 LY6E LY6K M6PR MACO1 MAGT1 MAN1A1 MAN1B1 MAN2B1 MANEA MANEAL MANF MANSC1 MARCHF6 MARVELD1 MBOAT7 MBTPS1 MBTPS2 MCAM MCFD2 MCOLN1 MCOLN3 MDK MEGF8 MERTK MESD METRN METRNL METTL25B METTL9 MFAP2 MFAP3 MFGE8 MFSD1 MFSD11 MFSD12 MFSD2A MFSD8 MGAT1 MGAT2 MGAT4B MGST1 MIA3 MIEF2 MINPP1 MISO1 MLEC MMGT1 MOGS MOXD1 MPDU1 MPV17L2 MPZL1 MR1 MSRB3 MTARC1 MTARC2 MTDH MUL1 MXRA7 MYADM MYDGF NAAA NAGA NAGLU NAGPA NAT14 NAXE NBL1 NCAM1 NCEH1 NCLN NCR3LG1 NCSTN NDC1 NDNF NDST1 NECTIN2 NECTIN3 NEMP1 NENF NEO1 NFE2L1 NID1 NID2 NINJ1 NIPA1 NIPA2 NIPAL3 NMB NME3 NMU NOMO2 NOTCH1 NOTCH2 NPC1 NPC2 NPDC1 NPPC NPTN NPTX1 NPTX2 NRN1 NRSN2 NSG1 NT5C3A NTN1 NUCB1 NUCB2 NUP210 NUS1 NXPH4 OAF OCLN OGFOD3 OPN3 ORAI1 ORMDL1 ORMDL3 OS9 OSTM1 OTULINL OVCA2 P2RX4 P3H1 P3H4 P4HA1 P4HA2 P4HB PACC1 PAM PANX1 PAQR4 PAQR8 PCDH10 PCDH9 PCMT1 PCOLCE2 PCSK1N PCSK6 PCYOX1 PCYOX1L PDF PDIA3 PDIA4 PDIA5 PDIA6 PDPN PEMT PERP PET100 PGAP2 PGAP4 PGAP6 PGRMC1 PGRMC2 PIGC PIGF PIGG PIGH PIGK PIGL PIGM PIGO PIGQ PIGS PIGT PIGU PIGX PLA2G12A PLA2G15 PLAC1 PLAT PLAUR PLBD2 PLD3 PLD6 PLOD1 PLOD2 PLOD3 PLPP3 PLPP5 PLPP6 PLTP PLXNB2 PMP22 PODXL PODXL2 POFUT1 POFUT2 POFUT4 POGLUT1 POGLUT2 POGLUT3 POM121 POMK POMT1 POMT2 PON2 POR PORCN PPIB PPIC PPP1R15B PPT1 PRADC1 PRCP PRDX4 PRKCSH PRNP PROCR PRSS23 PRXL2A PSAP PSEN1 PSEN2 PSENEN PTDSS1 PTDSS2 PTGFRN PTGS2 PTK7 PTPMT1 PTPRF PTPRS PTPRU PTTG1IP PVR PXMP2 QPCT QPCTL QSOX1 QSOX2 RAB39A RAB4B RABAC1 RAMP1 RCE1 RCN1 RCN2 RDH10 RDH11 REEP1 REEP2 REEP3 REEP4 REEP5 REEP6 RELL1 RELT RER1 RETREG2 RETREG3 RETSAT RFNG RFT1 RGMA RHBDD1 RHBDD2 RMDN3 RNASET2 RNF121 RNF122 RNF128 RNF13 RNF130 RNF139 RNF145 RNF149 RNF167 RNF170 RNF215 RNF26 ROBO1 RPN1 RPN2 RRBP1 RTN2 RTN3 RTN4 RUSF1 RXYLT1 S1PR2 SARAF SC5D SCAMP2 SCAMP3 SCAMP4 SCAP SCARB1 SCARB2 SCARF2 SCD SCD5 SCPEP1 SDC1 SDC2 SDC3 SDC4 SDF2 SDF2L1 SDF4 SDK2 SEC11A SEC11C SEC61A1 SEC61A2 SEC63 SEL1L SELENOF SELENOI SELENOM SELENON SELENOS SELENOT SEMA4F SERINC1 SERINC2 SERINC3 SERINC5 SERPINE2 SERPINF1 SERPINH1 SERPINI1 SEZ6L2 SFT2D1 SFT2D2 SFT2D3 SGCB SGCE SGMS2 SGPL1 SGPP1 SGSH SIAE SIGMAR1 SIL1 SLC11A2 SLC12A2 SLC12A9 SLC15A4 SLC16A1 SLC16A10 SLC17A5 SLC18B1 SLC19A1 SLC19A2 SLC1A3 SLC1A4 SLC1A5 SLC20A1 SLC22A5 SLC23A2 SLC25A14 SLC25A26 SLC25A44 SLC26A2 SLC27A4 SLC29A1 SLC29A2 SLC2A1 SLC2A6 SLC2A8 SLC30A1 SLC30A5 SLC30A6 SLC30A7 SLC31A1 SLC33A1 SLC33A2 SLC35A1 SLC35A2 SLC35A3 SLC35B1 SLC35B2 SLC35B4 SLC35D1 SLC35E1 SLC35E3 SLC35F1 SLC35F2 SLC35F5 SLC35F6 SLC35G1 SLC35H1 SLC36A4 SLC37A3 SLC37A4 SLC38A1 SLC38A10 SLC38A12 SLC38A2 SLC38A7 SLC38A9 SLC39A1 SLC39A10 SLC39A11 SLC39A13 SLC39A14 SLC39A3 SLC39A4 SLC39A6 SLC39A8 SLC39A9 SLC3A2 SLC41A1 SLC41A3 SLC43A1 SLC43A2 SLC44A1 SLC44A2 SLC46A1 SLC47A1 SLC48A1 SLC49A4 SLC4A2 SLC52A2 SLC5A3 SLC5A6 SLC61A1 SLC66A1 SLC66A2 SLC66A3 SLC6A15 SLC6A6 SLC6A8 SLC6A9 SLC71A1 SLC71A2 SLC75A1 SLC7A1 SLC7A11 SLC7A2 SLC7A3 SLC7A5 SLC7A6 SLC9A6 SLCO4A1 SLIT2 SLITRK5 SMIM13 SMOC1 SMPDL3B SNX14 SOAT1 SORT1 SPCS3 SPG7 SPINT2 SPNS1 SPON1 SPPL2A SPPL2B SPPL3 SPR SPRING1 SPTLC1 SPTLC2 SQLE SRD5A1 SRD5A3 SREBF1 SREBF2 SRPRA SRPRB SSR1 SSR2 ST3GAL4 ST7L STARD3 STARD3NL STC2 STEAP3 STIM1 STIMATE-MUSTN1 STOM STOML1 STT3A STT3B SUCO SULF2 SUMF1 SUMF2 SUN1 SUN2 SURF4 SUSD5 SYNGR2 SYP SYPL1 SYPL2 SYS1 SYVN1 TAC1 TAPT1 TBL2 TCTA TCTN1 TCTN3 TECR TEX261 TEX264 TFPI TFPI2 TFRC TGFB1 TGFBR1 TGOLN2 THEM6 TICAM2 TIMP1 TIMP2 TIMP3 TLCD1 TLCD2 TLCD3A TLCD4 TLCD5 TM2D1 TM2D2 TM2D3 TM7SF3 TM9SF1 TM9SF2 TM9SF3 TM9SF4 TMBIM4 TMBIM6 TMCO1 TMED1 TMED10 TMED2 TMED3 TMED4 TMED5 TMED9 TMEFF1 TMEM101 TMEM106C TMEM107 TMEM109 TMEM115 TMEM123 TMEM127 TMEM128 TMEM129 TMEM132A TMEM147 TMEM150C TMEM160 TMEM161A TMEM161B TMEM164 TMEM165 TMEM175 TMEM179B TMEM181 TMEM184B TMEM184C TMEM185B TMEM192 TMEM201 TMEM203 TMEM205 TMEM208 TMEM209 TMEM216 TMEM219 TMEM222 TMEM223 TMEM231 TMEM245 TMEM248 TMEM25 TMEM254 TMEM258 TMEM259 TMEM268 TMEM33 TMEM35B TMEM38A TMEM38B TMEM39A TMEM39B TMEM41A TMEM41B TMEM43 TMEM47 TMEM50A TMEM54 TMEM59 TMEM63B TMEM68 TMEM80 TMEM87A TMEM87B TMEM9 TMEM97 TMEM98 TMEM9B TMTC3 TMUB1 TMUB2 TMX1 TMX2 TMX3 TMX4 TNFRSF10B TNFRSF10D TNFRSF12A TNFRSF1A TNFSF9 TOR1A TOR1AIP2 TOR1B TOR2A TOR3A TP53I11 TP53I13 TPBG TPP1 TPRA1 TRAM1 TRAM2 TRAPPC5 TSKU TSLIG3C TSPAN13 TSPAN14 TSPAN15 TSPAN17 TSPAN18 TSPAN2 TSPAN3 TSPAN31 TSPAN4 TSPAN5 TSPAN6 TSPAN7 TSPAN9 TTC13 TTC17 TTYH3 TUSC3 TVP23B TWSG1 TXNDC11 TXNDC12 TXNDC15 TXNDC5 TYMP TYRO3 UBAC2 UBIAD1 UBXN8 UGCG UGGT1 UGT8 ULBP2 ULBP3 UNC5B UNC93B1 UQCC3 UXS1 VANGL1 VANGL2 VAX2 VCAN VEGFA VEGFB VKORC1 VKORC1L1 VMP1 VOPP1 VWA1 WBP1 WDR54 WFS1 WLS XKR8 XPR1 XXYLT1 XYLT2 YIF1B YIPF2 YIPF3 YIPF6 ZDHHC12 ZDHHC18 ZDHHC20 ZDHHC24 ZDHHC3 ZDHHC5 ZDHHC6 ZDHHC8 ZDHHC9 ZFYVE27 ZMPSTE24

Column: elife-29224-supp3.xlsx-E-ER_True_Positive_List-True_positive_ER-RNAs
Genes (70): ALG2 AMFR ATP2A2 BCAP29 BCAP31 CALR CANX CDIPT CKAP4 CYP51A1 DAD1 DERL1 DNAJB12 DNAJC10 ERN1 ERO1A ERP44 FKBP9 GPAA1 HERPUD1 HSPA5 ITPR1 ITPR3 KDELR1 KDELR2 LDLR LMAN1 LMAN2 LMAN2L MAGT1 MARCHF6 MIA3 MLEC OS9 P4HB PDIA3 PIGY PPIB PRKCSH RPN1 RPN2 RRBP1 SCD SCD5 SEC22A SEC61A1 SEC61A2 SEC61B SEC62 SEC63 SEL1L SPCS2 SPCS3 SRPRB SSR1 SSR3 SSR4 STIM1 STIM2 STT3B SUMF1 SURF4 SYVN1 TMED4 TMX1 TMX2 TMX3 TMX4 TRAM1 UGGT1

Column: elife-29224-supp4.xlsx-A-mito_mRNAs_at_the_ER-Gene_name
Caption: to total pool of mRNAs encoding mitochondrially-localized proteins, they were enriched in particular characteristics (**Supplementary file 4A**)  Additional analysis of ER and nuclear datasets.(A) Mitochondrial mRNAs (nuclear-encoded) enriched at the ER membrane. (B) RNAs that may be enriched at the nuclear lamina. (C) Column definitions
Genes (136): ABCB10 ABCB6 ABCB8 ABCD1 ABCG1 ABCG2 ABHD6 ACACA ACSL3 ACSL6 ADCK2 AGPAT5 AKAP1 ARSB ASPNAT ATAD1 ATP7B BRI3BP BRINP3 BSG BTD CAPN10 CDS2 CHPF CISD2 CLIC1 CLN3 CLN8 CLU COMT COMTD1 COQ2 CPT1A CTSA CTSB CTSD CYB5R1 CYBA DEGS1 DGAT2 DHFR2 DHODH EPHA4 ERN1 FADS1 FBXL4 FITM2 FLVCR1 FNDC1 G0S2 GALC GHR GJA1 GM2A GPAM GPRC5C GRAMD4 GRN GSTK1 H6PD HSDL1 IFI6 KCNJ11 KCNJ8 LRP5 MGST1 MIEF2 MMP2 MRPL32 MRPS22 MSRB3 MTARC1 MUL1 NAXE NDFIP2 NDUFA9 NME3 NPTX1 NT5C3A NUDT9 OCIAD1 PDF PEMT PERP PISD PLA2G15 PLD6 PON2 POR PRDX4 PRSS35 PRXL2A PSAP PSEN1 PSEN2 PTPMT1 RDH14 REEP1 RHBDD1 RMDN2 RMDN3 SACS SFXN4 SLC16A1 SLC25A14 SLC27A2 SLC27A3 SLC30A6 SLC35B3 SLC35F6 SLC44A1 SLC8A3 SLC8B1 SLC9A1 SLC9B2 SLIT3 SPNS1 SPTLC2 STARD3 STING1 TAP1 TCIRG1 TIMM21 TMEM14C TMEM160 TMEM223 TMEM8B TMTC1 TOMM20 TPP1 TUFM TUSC3 UBIAD1 USP30 UXS1 VASN
